Gene lists read by software from the paper's tables and supplementary files (Rummagene). Names were converted to human gene symbols, whatever the organism studied; row order is not kept.

Genes (17): NR0B2, NR1I2, SLC7A1, NR4A1, HNF4A, NR3C2, NR2F6, NR2F1, AR, VDR, PPARA, NR0B1, NR6A1, NR2C2, NR4A2, SF1, NR1H4
Column: js-02-1-77.sm1.docx-0-Abbreviation

Genes (47): NR1H2, PPARG, NR0B2, HNF4G, NR0B1, RARB, NR3C2, PPARA, NR1D2, NR3C1, RARG, NR2F2, VDR, RXRG, NR4A3, NR4A2, ESR2, RXRA, NR2C2, RXRB, PGR, NR5A1, NR1I3, AR, NR1I2, NR5A2, NR1D1, RORC, NR2E1, THRB, NR6A1, ESRRB, NR1H3, RORA, NR2F6, NR2C1, NR2F1, NR4A1, ESRRA, RORB, ESR1, HNF4A, PPARD, RARA, THRA, ESRRG, NR1H4
Column: js-02-1-77.sm1.docx-0-Gene_name; js-02-1-77.sm1.docx-3-Gene_name; js-02-1-77.sm1.docx-4-Gene_name; js-02-1-77.sm1.docx-5-Gene_name; js-02-1-77.sm1.docx-6-Gene_name; and 2 more

Genes (19): HLA-DOB, HLA-DRA, HLA-B, HLA-E, HLA-DQB2, HLA-DQA2, HLA-F, HLA-DOA, HLA-DMB, HLA-DRB1, HLA-DPA1, HLA-DQB1, HLA-C, HLA-DRB5, HLA-G, HLA-DQA1, HLA-DMA, HLA-A, HLA-DPB1
Column: js-02-1-77.sm1.docx-1-Gene_symbol

Genes (11): HDAC9, HDAC7, HDAC10, HDAC6, HDAC1, HDAC4, HDAC8, HDAC11, HDAC5, HDAC3, HDAC2
Column: js-02-1-77.sm1.docx-2-Gene_symbol

Paper: PMC5779106
